Paper: PMC11701250
Source: Rummagene, which extracts columns of genes from supplementary tables. Genes are given as human symbols even where the study used another organism, and not in the table's order.

Column: mmc1.pdf-0-eGene_Ensembl_ID; mmc4.pdf-15-eGene_Ensembl_ID
Genes (9): D2HGDH, MAD1L1, ICOSLG, NOC4L, SIRT1, DUSP22, GOLGA8B, ZNF280B, RSPH1
